Source: Rummagene, which extracts columns of genes from supplementary tables. Genes are given as human symbols even where the study used another organism, and not in the table's order.

Genes (10): ACTB, CD44, CLDN4, ECD, G6PD, GLUD1, ME1, PKM, SNAI1, VIM
Column: CAS-109-2036.nxml--Unnamed_0
Caption: Total RNA (**1**)  Sequences of RT‐PCR primers used in this studyME1ECDCLDN4SNAILVIMPKMG6PDACCGLUD1CD44ACTB

Paper: PMC5989842
